Paper: PMC6917332
Source: Rummagene, which extracts columns of genes from supplementary tables. Genes are given as human symbols even where the study used another organism, and not in the table's order.

Column: ACR2-1-657-s005.xlsx-Sheet1-Top_30_hub_genes_from_Muscle_and_Skin_Networks
Caption: with case/control status. The 30 most significant hub genes are displayed in Supplementary Table **4**  Click here for additional data file
Genes (30): EIF2AK2, GBP1, HERC6, HLA-A, HLA-B, HLA-C, HLA-F, IFI27, IFI44, IFI44L, IFIH1, IFIT3, IFIT5, IFITM1, IRF9, ISG15, LGALS3BP, LY6E, MX1, MX2, OAS1, PARP12, PLSCR1, PSMB8, RSAD2, SAT1, STAT1, TAP1, TRIM22, UBE2L6

Column: ACR2-1-657-s005.xlsx-Sheet1-Unnamed_2
Caption: with case/control status. The 30 most significant hub genes are displayed in Supplementary Table **4**  Click here for additional data file
Genes (29): BATF2, CCL5, CFB, CXCL10, DHX58, DTX3L, GBP1, GZMB, HERC5, IFI35, IFIT1, IFIT2, IFIT3, ISG15, ISG20, PARP12, PARP14, PARP9, PLA1A, PSMB9, RIGI, RTP4, SAMD9, SAMD9L, SHFL, SLC15A3, STAT2, TRIM22, ZBP1

Column: ACR2-1-657-s003.csv--Up-regulated_genes_in_both_muscle_and_skin
Caption: 443 were upregulated and 101 were downregulated (FC ≥ 1.3, q < 0.05; Figure **2**)  Click here for additional data file
Genes (94): APOBEC3A, APOBEC3G, APOL1, BIRC3, BST2, BTN3A2, C1QA, C1QB, C1R, CCL2, CCL5, CCL8, CCR1, CD163, CFB, CTSS, CXCL10, CXCL11, CXCL13, CXCL9, DDX60, EIF2AK2, FPR3, GBP1, GIMAP4, HERC5, HERC6, HLA-F, IDO1, IFI27, IFI30, IFI35, IFI44, IFI44L, IFI6, IFIH1, IFIT1, IFIT2, IFIT3, IFIT5, IFITM1, IRF1, IRF7, IRF9, ISG15, ISG20, LAMP3, LAP3, LCP2, LGALS3BP, LY6E, MNDA, MS4A4A, MS4A6A, MX1, MX2, MYD88, NMI, NT5E, OAS1, OAS2, OAS3, OASL, PARP12, PLA1A, PLAC8, PLSCR1, PSMB9, RIGI, RSAD2, RTP4, SAMD9, SAMHD1, SCO2, SECTM1, SLC15A3, SP100, SP110, SRGN, STAT1, TAP1, TLR3, TMEM140, TNFAIP6, TNFSF10, TRANK1, TRIM21, TRIM22, TYROBP, UBA7, UBD, VCAM1, WARS1, XAF1
